Source: Rummagene, which extracts columns of genes from supplementary tables. Genes are given as human symbols even where the study used another organism, and not in the table's order.

Genes (29): AEN, APOC1, BHLHE41, BIRC7, C2, CHST11, CORO1C, GCNT3, GPNMB, GPR143, HABP2, IRX6, LDLRAD3, LILRB4, MMP14, MSC, NMRK2, PIM1, PKD1L2, RAP2B, SCG5, SH3PXD2B, SIRPA, SLC15A4, SLC41A2, SPSB1, SV2B, TNFRSF10B, TRIM63
Column: ADVS-13-e09443-s001.docx-0-ID

Genes (25): ACOT12, AGPAT3, ANKRD30B, ASCL1, C21orf91, CATSPERG, CAVIN4, DLL1, EPHA5, HHATL, KCNA1, KLK15, LDLRAD3, NMRK2, PDCD4, PLK5, PRKAG2, RDH8, SCN4B, SCRT1, SNCB, SSTR2, SV2B, TRIM67, TRPM7
Column: ADVS-13-e09443-s001.docx-1-ID

Genes (28): ABCB5, ACOT12, ASTN1, ATP4B, CATSPERG, CDH17, CFAP61, CYP17A1, EPHA5, FAM124A, GPAT4, INSM1, KLK4, LGI3, NAGLU, NDRG4, NMRK2, PLK5, RDH8, RHOBTB2, SCRT1, SEPHS2, SLC51B, SNCB, SV2B, TRIM63, TRIM67, TSPAN10
Column: ADVS-13-e09443-s001.docx-2-ID

Paper: PMC12767095
